Paper: PMC9247151
Gene lists read by software from the paper's tables and supplementary files (Rummagene). Names were converted to human gene symbols, whatever the organism studied; row order is not kept.

Column: DataSheet1.xlsx-S3-200_Hypoxia-related_genes
Caption: Click here for additional data file
Genes (200): ACKR3, ADM, ADORA2B, AK4, AKAP12, ALDOA, ALDOB, ALDOC, AMPD3, ANGPTL4, ANKZF1, ANXA2, ATF3, ATP7A, B3GALT6, B4GALNT2, BCAN, BCL2, BGN, BHLHE40, BNIP3L, BRS3, BTG1, CA12, CASP6, CAV1, CAVIN1, CAVIN3, CCN1, CCN2, CCN5, CCNG2, CDKN1A, CDKN1B, CDKN1C, CHST2, CHST3, CITED2, COL5A1, CP, CSRP2, CXCR4, DCN, DDIT3, DDIT4, DPYSL4, DTNA, DUSP1, EDN2, EFNA1, EFNA3, EGFR, ENO1, ENO2, ENO3, ERO1A, ERRFI1, ETS1, EXT1, F3, FAM162A, FBP1, FOS, FOSL2, FOXO3, GAA, GALK1, GAPDH, GAPDHS, GBE1, GCK, GCNT2, GLRX, GPC1, GPC3, GPC4, GPI, GRHPR, GYS1, HACL2, HAS1, HDLBP, HEXA, HK1, HK2, HMOX1, HOXB9, HS3ST1, HSPA5, IDS, IER3, IGFBP1, IGFBP3, IL6, INHA, IRS2, ISG20, JMJD6, JUN, KDELR3, KDM3A, KIF5A, KLF6, KLF7, KLHL24, LALBA, LARGE1, LDHA, LDHC, LOX, LXN, MAFF, MAP3K1, MIF, MT1E, MT2A, MXI1, MYH9, NAGK, NCAN, NDRG1, NDST1, NDST2, NEDD4L, NFIL3, NOCT, NR3C1, P4HA1, P4HA2, PAM, PCK1, PDGFB, PDK1, PDK3, PFKFB3, PFKL, PFKP, PGAM2, PGF, PGK1, PGM1, PGM2, PHKG1, PIM1, PKLR, PKP1, PLAC8, PLAUR, PLIN2, PNRC1, PPARGC1A, PPFIA4, PPP1R15A, PPP1R3C, PRDX5, PRKCA, PYGM, RBPJ, RORA, RRAGD, S100A4, SAP30, SCARB1, SDC2, SDC3, SDC4, SELENBP1, SERPINE1, SIAH2, SLC25A1, SLC2A1, SLC2A3, SLC2A5, SLC37A4, SLC6A6, SRPX, STBD1, STC1, STC2, SULT2B1, TES, TGFB3, TGFBI, TGM2, TIPARP, TKTL1, TMEM45A, TNFAIP3, TPBG, TPD52, TPI1, TPST2, UGP2, VEGFA, VHL, VLDLR, WSB1, XPNPEP1, ZFP36, ZNF292

Column: DataSheet1.xlsx-S7-1132_differentially_expressed_genes_between_the_two_hypoxia_subypes
Caption: Click here for additional data file
Genes (1117): A1CF, A2M, ABLIM3, ACE2, ACKR1, ACP5, ACSL1, ACSL6, ACTA2, ACTC1, ACTG2, ADAM12, ADAM8, ADAMTS1, ADAMTS12, ADAMTS2, ADAMTS5, ADAP2, ADH1C, ADM, AEBP1, AGPAT4, AHNAK2, AIF1, AIFM3, AIM2, AKAP12, AKR1B1, AKR1B10, AKT3, ALOX5, ALOX5AP, ALPK2, AMIGO2, AMOTL1, ANGPTL1, ANGPTL2, ANGPTL4, ANO1, ANO9, ANTXR1, ANTXR2, ANXA1, ANXA5, AOC3, APBB1IP, APCDD1, APLNR, APOBEC3G, APOC1, APOD, APOE, APOL1, APOL3, AQP1, AQP3, AQP9, ARHGAP10, ARHGAP30, ARHGAP31, ARHGAP9, ARHGEF17, ARHGEF6, ARL4C, ARMCX1, ARMCX2, ARSI, ARSJ, ASCL2, ASPN, ATP10B, ATP10D, ATP2B4, ATP8B2, AXIN2, AXL, AZGP1, B3GALNT1, BAG2, BASP1, BCAT1, BCHE, BCL2A1, BCL6, BEX4, BGN, BHLHE40, BICC1, BIRC3, BLVRA, BNC2, BNIP3L, BOC, BST2, BTK, BTN3A3, C11orf96, C14orf132, C16orf54, C1QA, C1QB, C1QC, C1R, C1S, C1orf162, C1orf54, C3, C3AR1, C3orf80, C5AR1, C5orf46, C7, C8orf88, CA4, CACNA2D1, CALB2, CALCRL, CALD1, CALHM2, CALU, CAP2, CASQ2, CAV1, CAV2, CBX6, CCDC102B, CCDC69, CCDC8, CCDC80, CCDC88A, CCL11, CCL13, CCL18, CCL19, CCL2, CCL20, CCL21, CCL26, CCL4, CCL5, CCL7, CCL8, CCR1, CCR5, CD109, CD14, CD163, CD2, CD200, CD248, CD274, CD300A, CD300LF, CD36, CD37, CD4, CD52, CD53, CD55, CD69, CD74, CD84, CD86, CD8A, CD93, CDH11, CDH17, CDH2, CDH5, CDHR1, CDK14, CDKN2B, CDR2L, CDX1, CDX2, CEACAM7, CEBPA, CEL, CERCAM, CFD, CFH, CFI, CFL2, CFTR, CHI3L1, CHN1, CHN2, CHP2, CHRDL1, CHRDL2, CHST11, CHST15, CHST3, CHSY1, CHSY3, CILP, CKB, CKMT2, CLC, CLCA1, CLDN18, CLDN3, CLEC11A, CLEC2B, CLEC4A, CLEC4E, CLEC5A, CLEC7A, CLIC2, CLIC4, CLIP3, CLIP4, CLMP, CLRN3, CLU, CMKLR1, CMTM3, CNN1, CNRIP1, CNTNAP1, COL10A1, COL11A1, COL12A1, COL14A1, COL15A1, COL16A1, COL18A1, COL1A1, COL1A2, COL3A1, COL4A1, COL4A2, COL5A1, COL5A2, COL5A3, COL6A1, COL6A2, COL6A3, COL7A1, COL8A1, COL8A2, COLEC12, COMP, COPZ2, COX7A1, COXFA4L2, CPA3, CPQ, CPVL, CPXM1, CPXM2, CRABP2, CRIP1, CRIP2, CRISPLD1, CRISPLD2, CRYAB, CSF1R, CSF2RB, CSF3R, CSGALNACT1, CSGALNACT2, CSRP1, CSRP2, CST7, CTHRC1, CTSB, CTSE, CTSK, CTSL, CTTNBP2, CXCL10, CXCL11, CXCL12, CXCL13, CXCL14, CXCL5, CXCL6, CXCL8, CXCL9, CXCR4, CYBB, CYBRD1, CYP1B1, CYP2B6, CYP2W1, CYP4F2, CYS1, CYTH4, CYTIP, CYTL1, CYYR1, DACH1, DACT1, DAPK1, DBN1, DCBLD2, DCN, DDC, DDIT4, DDR2, DEFA5, DEFA6, DEFB1, DEGS1, DENND5A, DES, DIP2C, DKK3, DLC1, DNAAF9, DNAJB4, DOCK2, DOCK4, DOCK8, DOK2, DOK3, DOK5, DPEP1, DPT, DPYD, DPYSL2, DPYSL3, DRAM1, DSE, DUOX2, DUOXA2, DUSP1, DUSP4, DUSP5, DYSF, EBF1, ECM1, ECM2, ECSCR, EDNRA, EFEMP1, EFEMP2, EFS, EGFL6, EGR2, EGR3, EHD2, ELK3, EMILIN1, EML1, EMP1, EMP3, ENG, ENO2, ENPP2, ENPP3, ENTPD1, EPB41L3, EPYC, EREG, ERP27, ERRFI1, ESAM, ETS1, ETV5, EVC, EVI2A, EVI2B, EVL, F13A1, FABP1, FABP4, FABP6, FAM107B, FAM114A1, FAM20A, FAM20C, FAM229B, FAM3B, FAM3D, FAP, FBLN1, FBLN2, FBLN5, FBN1, FBXL7, FBXO32, FCER1G, FCGR2A, FCGR2B, FCGR2C, FCGR3B, FCN1, FDCSP, FERMT2, FERMT3, FEZ1, FGF7, FGFR1, FGL2, FGR, FHL1, FIBIN, FILIP1L, FKBP10, FLI1, FLNA, FLNC, FMOD, FN1, FNDC1, FOS, FOSB, FOXC1, FOXD1, FPR1, FPR2, FPR3, FRMD6, FSCN1, FST, FSTL1, FSTL3, FXYD6, FYN, FZD2, G0S2, GABARAPL1, GADD45B, GALNT15, GAS1, GAS7, GBP1, GBP2, GBP4, GBP5, GEM, GFPT2, GGH, GGT5, GIMAP4, GIMAP6, GIMAP7, GIMAP8, GIPC2, GJA1, GJA5, GJB1, GJB2, GJB5, GLI3, GLIPR1, GLIPR2, GLIS2, GLIS3, GLT8D2, GMFG, GNAI2, GNB4, GNG11, GNG4, GNLY, GPA33, GPC6, GPNMB, GPR137B, GPR143, GPR15LG, GPR160, GPR176, GPR183, GPR34, GPR65, GPR68, GPR84, GPX2, GPX3, GPX7, GPX8, GREM1, GRM8, GRP, GSDME, GUCA2A, GUCY2C, GULP1, GXYLT2, GYPC, GZMA, GZMH, GZMK, HAPLN3, HAVCR2, HCAR3, HCK, HCLS1, HCST, HEG1, HENMT1, HHEX, HIF1A, HK3, HLA-DMA, HLA-DMB, HLA-DOA, HLA-DPA1, HLA-DPB1, HLA-DQA1, HLA-DQB1, HLA-DRA, HLX, HMCN1, HMGCS2, HMOX1, HOPX, HOXB2, HOXB9, HOXC6, HOXD8, HPSE, HS3ST3A1, HSD11B1, HSD11B2, HSD17B6, HSPA6, HSPB6, HSPB7, HSPB8, HSPG2, HTR2B, HTRA1, HTRA3, HUNK, IBSP, ICAM1, ID1, IDO1, IFFO1, IFI16, IFI44, IFI44L, IFI6, IFIT1, IFIT2, IFIT3, IGFBP3, IGFBP5, IGFBP6, IGFBP7, IGFL2, IGLL5, IGSF6, IHH, IKBIP, IL10RA, IL1B, IL1R1, IL1R2, IL1RN, IL24, IL2RA, IL2RB, IL4I1, IL6, IL7R, INHBA, ISG15, ISG20, ISLR, ISM1, ISX, ITGA1, ITGA11, ITGA4, ITGA5, ITGAL, ITGAM, ITGAV, ITGAX, ITGB2, ITGBL1, ITLN1, ITM2A, ITPRIP, IYD, JAM2, JAM3, JAZF1, KCNE4, KCNJ8, KCNMB1, KCTD12, KDR, KIF26B, KLF2, KLF9, KLHL5, KLK10, KLK6, KRT20, KRT23, KRT6A, KRT6B, KYNU, LAIR1, LAMA2, LAMA4, LAMB2, LAMC1, LAMP3, LAMP5, LAPTM5, LATS2, LAYN, LBH, LCK, LCP1, LCP2, LDOC1, LEFTY1, LGALS1, LHFPL2, LILRB1, LILRB2, LILRB4, LIX1L, LMCD1, LMOD1, LOX, LOXL1, LOXL2, LRP4, LRRC15, LRRC19, LRRC31, LRRC32, LRRC36, LSP1, LST1, LTBP1, LTBP2, LUM, LY6E, LY86, LY96, LYVE1, LYZ, MAB21L2, MAF, MAFB, MAGEH1, MAMLD1, MAOB, MAP1B, MAP7D1, MAP7D2, MARCO, MATN3, MCAM, MCC, MCEMP1, MCTP1, MDFIC, MEDAG, MEF2C, MEGF6, MEIS1, MEIS2, MEOX2, MEP1A, MFAP2, MFAP4, MFAP5, MFGE8, MGP, MICB, MITF, MLLT11, MMP1, MMP11, MMP12, MMP13, MMP14, MMP19, MMP2, MMP3, MMP7, MMP9, MMRN2, MN1, MNDA, MOGAT3, MOXD1, MPDZ, MPEG1, MRAS, MRC1, MRC2, MRGPRF, MS4A4A, MS4A6A, MS4A7, MSN, MSR1, MSRB3, MT1E, MT1H, MT1X, MT2A, MTCL1, MUC12, MUC20, MX1, MX2, MXRA5, MXRA7, MXRA8, MYADM, MYH10, MYH11, MYL9, MYLK, MYO1F, MYO5A, MYOF, MYRIP, NAP1L3, NAT2, NCF1, NCF2, NCKAP1L, NCOR2, NDN, NEK3, NEXN, NFATC1, NID1, NID2, NKD1, NKG7, NNMT, NOTCH3, NOTUM, NOX1, NOX4, NR1I2, NR3C1, NR4A2, NR4A3, NRN1, NRP1, NRP2, NT5E, NUAK1, NXN, NXPE4, OAS2, OGN, OLFM4, OLFML1, OLFML2B, OLFML3, OLR1, OSCAR, OSM, OSMR, OSR2, OXGR1, P2RX7, P2RY13, P2RY14, P4HA3, PALLD, PAM, PBX3, PCDH17, PCDH7, PCOLCE, PCSK5, PDCD1LG2, PDE4B, PDGFC, PDGFRB, PDGFRL, PDLIM3, PDLIM4, PDLIM7, PDPN, PDZRN4, PEAR1, PECAM1, PEG10, PFKFB3, PHGR1, PHLDA3, PHLDB2, PI15, PIAS3, PIK3AP1, PILRA, PKD2, PLA1A, PLA2G12B, PLA2G2A, PLA2G4A, PLA2G7, PLAGL2, PLAT, PLAU, PLAUR, PLCB4, PLEK, PLEKHO1, PLEKHO2, PLK2, PLN, PLXDC2, PLXNC1, PLXND1, PMP22, PNLIPRP2, PNMA1, PNMA2, PODXL, POFUT4, POPDC2, POSTN, PPBP, PPP1R14C, PPP1R14D, PPP1R18, PPP1R3C, PRAC1, PRAP1, PRDM1, PRELP, PRF1, PRICKLE1, PRICKLE2, PRKAR2B, PRKD1, PRNP, PROK2, PRR15, PRR16, PRRX1, PTAFR, PTGDS, PTGIS, PTGS1, PTGS2, PTPN14, PTPRC, PTPRD, PTPRM, PTPRO, PTPRR, PTX3, PXDN, PYGL, QKI, QPRT, RAB23, RAB31, RAB8B, RAI14, RAMP1, RARRES1, RARRES2, RASGRP1, RASL12, RASSF2, RASSF5, RBMS1, RBP2, RBP7, RBPMS2, RCN3, RCSD1, RDX, REG1B, REG4, RERG, RETNLB, RFTN1, RGS1, RGS16, RGS19, RGS2, RGS4, RHOH, RHOJ, RNF144A, RNF43, ROBO1, ROR2, RSAD2, RSPO3, RTN1, S100A12, S100A3, S100A4, S100A8, S100A9, S1PR1, S1PR3, SACS, SAMD13, SAMD9, SAMD9L, SAMHD1, SAMSN1, SASH3, SATB2, SCG2, SCG5, SDC2, SDK1, SDR16C5, SECTM1, SELE, SELENBP1, SELL, SELP, SELPLG, SERPINB2, SERPINB5, SERPINB9, SERPINE1, SERPINF1, SERPING1, SERPINH1, SETBP1, SFRP2, SFRP4, SGCD, SGCE, SGK1, SGK2, SH2B3, SH3BP5, SHISA2, SIGLEC1, SIGLEC10, SIRPA, SLA, SLAMF7, SLAMF8, SLC11A1, SLC13A2, SLC15A3, SLC16A2, SLC16A9, SLC19A3, SLC1A3, SLC24A3, SLC26A3, SLC2A3, SLC31A2, SLC39A2, SLC39A5, SLC39A6, SLC3A1, SLC43A3, SLC51B, SLC7A7, SLFN11, SLFN5, SLIT2, SLIT3, SLN, SMARCA1, SMIM24, SNAI2, SNX10, SOCS3, SOD2, SOWAHA, SOX7, SOX8, SPARC, SPARCL1, SPHK1, SPI1, SPINK1, SPOCK1, SPON1, SPP1, SPRR1B, SRGAP2C, SRGN, SRPX, SSPN, ST6GALNAC5, ST8SIA4, STAT1, STC1, STEAP4, STOM, STON1, STX11, SULF1, SULT1B1, SYNC, SYNDIG1, SYNM, SYNPO2, SYT11, TAGAP, TAGLN, TCEAL2, TCEAL3, TCEAL7, TCF4, TCN1, TFCP2L1, TFF2, TFPI, TGFB1, TGFB1I1, TGFB3, TGFBR1, THBD, THBS1, THBS2, THBS4, THEMIS2, THY1, TIE1, TIMP1, TIMP2, TIMP3, TINAG, TLR1, TLR2, TLR8, TM6SF1, TMEM119, TMEM140, TMEM200B, TMEM263, TMEM45A, TMEM47, TNC, TNFAIP2, TNFAIP3, TNFAIP6, TNFSF13B, TNFSF4, TNFSF9, TNNC2, TNNT1, TNS1, TPBG, TPM2, TPSAB1, TPSB2, TPST1, TREM1, TREM2, TRIB2, TRIM22, TRIM7, TRNP1, TRPS1, TRPV2, TSHZ3, TSPAN2, TSPAN4, TSPAN6, TSPYL5, TUBA1A, TUBB2A, TUBB6, TUSC3, TWIST1, TWIST2, TWSG1, TYMP, TYROBP, UBE2E2, UBE2L6, UCHL1, UGT2A3, UGT2B17, ULBP2, UNC5B, USP18, UST, VAMP5, VASN, VAV3, VCAM1, VCAN, VEGFC, VGLL3, VIL1, VIM, VIP, VMO1, VNN1, VNN2, VSIG4, VWF, WASF1, WIPF1, WNK4, WNT2, WWTR1, XAF1, ZBED2, ZCCHC24, ZEB2, ZFPM2, ZG16, ZIC2, ZNF331, ZNF469, ZNF521, ZNF532, ZNF618

Column: DataSheet1.xlsx-S10-437_prognostic_differentially_expressed_genes
Caption: Click here for additional data file
Genes (430): ABLIM3, ACE2, ACTA2, ACTC1, ADAM12, ADAM8, ADAMTS2, ADAMTS5, ADAP2, AEBP1, AHNAK2, AIFM3, AKAP12, AKR1B10, AKT3, AMIGO2, AMOTL1, ANGPTL2, ANGPTL4, ANO1, ANXA1, AOC3, APOD, APOE, ARHGEF17, ARL4C, ARMCX2, ARSI, ASPN, ATP10B, ATP2B4, AXL, BAG2, BCAT1, BCHE, BCL6, BGN, BHLHE40, BNC2, BOC, C11orf96, C14orf132, C3orf80, C5AR1, C5orf46, C7, CACNA2D1, CALB2, CALD1, CALHM2, CALU, CAV1, CAV2, CCDC102B, CCDC8, CCL11, CCL2, CCL20, CCL7, CCL8, CD109, CD163, CD2, CD248, CD36, CD93, CDH11, CDH17, CDH2, CDK14, CDR2L, CDX1, CDX2, CEBPA, CERCAM, CFTR, CHN2, CHST11, CHST15, CHST3, CHSY1, CHSY3, CILP, CKB, CKMT2, CLCA1, CLEC11A, CLIC4, CLIP3, CLIP4, CLRN3, CLU, CMTM3, CNTNAP1, COL10A1, COL11A1, COL16A1, COL18A1, COL1A1, COL1A2, COL3A1, COL4A1, COL4A2, COL5A1, COL5A2, COL5A3, COL6A1, COL6A2, COL8A1, COL8A2, COLEC12, COMP, COPZ2, COX7A1, CPQ, CPXM2, CRABP2, CRIP2, CRISPLD1, CRISPLD2, CRYAB, CSGALNACT2, CSRP2, CTHRC1, CTSL, CTTNBP2, CXCL10, CXCL11, CXCL13, CYBRD1, CYP1B1, CYTH4, DAPK1, DBN1, DCBLD2, DDC, DDIT4, DENND5A, DIP2C, DNAAF9, DNAJB4, DOK3, DOK5, DUSP5, DYSF, ECM2, EFEMP2, EFS, EGR2, EGR3, EHD2, ELK3, EMILIN1, ENG, ENO2, ESAM, ETV5, EVL, F13A1, FABP1, FABP4, FAP, FBN1, FBXL7, FCGR2B, FCGR2C, FCN1, FERMT2, FGF7, FGFR1, FKBP10, FLNA, FOXC1, FOXD1, FRMD6, FSCN1, FST, FSTL3, G0S2, GADD45B, GALNT15, GAS1, GEM, GFPT2, GGH, GGT5, GIPC2, GJA1, GJB5, GLI3, GLIS2, GLIS3, GPA33, GPR137B, GPR15LG, GPR160, GPX2, GPX3, GPX8, GRP, GUCA2A, GUCY2C, GULP1, GYPC, HEG1, HLX, HOXB2, HOXC6, HSD11B2, HSPA6, HSPG2, HTR2B, HTRA1, IFFO1, IGFBP3, IGFBP6, IGFBP7, INHBA, ISLR, ISM1, ITGA5, ITGBL1, ITLN1, ITPRIP, JAM3, KCNE4, KCNJ8, KDR, KIF26B, KLF2, KLK10, KLK6, KRT6A, LAMA2, LAMA4, LAMB2, LAMC1, LAMP5, LATS2, LDOC1, LGALS1, LIX1L, LMCD1, LOX, LOXL1, LOXL2, LRRC31, LRRC32, LTBP1, LTBP2, MAP1B, MAP7D1, MARCO, MATN3, MCAM, MCC, MCEMP1, MEGF6, MEIS2, MEOX2, MFGE8, MGP, MLLT11, MMP12, MMP14, MMP19, MMP3, MMRN2, MN1, MPDZ, MRAS, MRC2, MS4A4A, MSN, MSR1, MSRB3, MXRA7, MXRA8, MYL9, NAP1L3, NAT2, NFATC1, NOTCH3, NOX1, NOX4, NRP1, NRP2, NT5E, NUAK1, NXN, OLFM4, OLFML2B, OLR1, OSMR, P4HA3, PBX3, PCSK5, PDGFRB, PDLIM3, PDLIM4, PDLIM7, PEAR1, PFKFB3, PHGR1, PHLDA3, PHLDB2, PIAS3, PKD2, PLA1A, PLA2G12B, PLA2G2A, PLAGL2, PLAU, PLCB4, PLEKHO2, PLK2, PLN, PLXND1, PMP22, PNLIPRP2, PNMA1, PODXL, POFUT4, POSTN, PPP1R14D, PPP1R18, PRELP, PRICKLE1, PRICKLE2, PRKD1, PRNP, PRR15, PTGIS, PTPN14, PTPRD, PTX3, PXDN, PYGL, QKI, RAMP1, RBP2, RBP7, RCN3, RDX, RETNLB, RGS16, RGS19, RGS2, RGS4, RHOJ, RNF43, S100A12, S100A8, S1PR3, SACS, SAMD13, SATB2, SCG2, SELE, SELENBP1, SELPLG, SERPINE1, SERPINH1, SFRP2, SGCD, SIGLEC1, SLC11A1, SLC13A2, SLC26A3, SLC2A3, SLC3A1, SLC43A3, SLC51B, SLIT2, SMARCA1, SMIM24, SOCS3, SOWAHA, SOX7, SPARC, SPARCL1, SPHK1, SPINK1, SPOCK1, SPP1, SRGAP2C, SRPX, STC1, STEAP4, STON1, SYNDIG1, TAGLN, TGFB1, TGFB1I1, TGFB3, TGFBR1, THBS1, THBS2, THY1, TIE1, TIMP1, TMEM45A, TNFAIP6, TNNT1, TNS1, TPM2, TREM2, TRIB2, TRPS1, TSHZ3, TSPAN4, TUBB6, UBE2E2, ULBP2, UNC5B, UST, VASN, VAV3, VCAN, VEGFC, VGLL3, VIL1, VIM, VSIG4, VWF, WASF1, WWTR1, ZFPM2, ZG16, ZNF532
